Paper: PMC4538815 (part 2 of 3)
Gene lists read by software from the paper's tables and supplementary files (Rummagene). Names were converted to human gene symbols, whatever the organism studied; row order is not kept.

Column: supp_gkv608_nar-00656-h-2015-File010.xlsx-ExpressedInAll_HPAonly-ensembl_gene_id
Caption: SUPPLEMENTARY DATA
Genes (209): ABHD15, ADAMTS10, AKAP17A, ALKBH8, ALS2CL, AMMECR1L, AMT, ANK2, ANKRD36, ANKS3, AP4S1, APOBEC3G, ARHGAP35, ARHGEF10, ARHGEF12, ASMTL, BCL2L12, BCL6B, BRD10, C1orf115, CAMSAP2, CAPN3, CAPS, CARD16, CASP1, CCDC146, CCZ1, CCZ1B, CD99, CDC42EP3, CDK20, CEP15, CEP162, CEP57L1, CES4A, CHD1, CLBA1, CLEC2D, CLEC7A, CPT1B, CROCC, DCLRE1A, DDX11, DGCR6, DHRS4L2, DHRSX, DMPK, DNAAF2, DOCK6, DPY19L1, E2F6, EEF2KMT, EIF3C, EIF5AL1, EPN2, FAM149B1, FBXO5, FKBP1C, FKTN, FRZB, FURIN, GDPD5, GLUD2, GPHRB, GPRASP2, GRK5, GSDMB, GTF2IRD2B, GTPBP6, H3-5, HAUS8, HBA1, HBA2, HEXIM1, HLA-DRB1, HMGB3, HMGN5, HNRNPA3, HSD17B7, HSF4, IGIP, IL11RA, ISG20, KALRN, KCTD15, KIFC2, KMT2D, KNTC1, KPTN, KRT10, LARGE1, LCAT, LPAR6, LRMDA, LRRC37B, LRRC45, MAN1C1, MAP3K7CL, MAST3, MCM8, MED13, MICA, MIX23, MOB2, MORC2, MSR1, MSTO1, MYL5, MYO15B, NCOA1, NFATC4, NFE2L3, NKRF, NOMO3, NOTCH2, NPIPB2, NUDT1, NUP50, NUS1, PABPC1L, PABPC3, PDE5A, PGM5, PHC1, PITPNM2, PLEKHA4, PLEKHA7, PLEKHM1, PPP1R26, PPP2R3B, PRC1, PRKX, PRXL2B, PYROXD1, QTGAL, RABL2A, RAD18, RAD51B, RAPGEF2, RASSF7, REC8, RFX7, RGPD5, RMDN2, RPL7, RPL7L1, SCARA3, SDSL, SERPINB8, SERPINB9, SH3BGR, SH3YL1, SIMC1, SKI, SLC22A23, SLC25A15, SLC25A45, SLC25A6, SMAD7, SMUG1, SPATA24, SPSB2, STK36, STK39, STS, SUZ12, TACC3, TCF20, TEDC1, TGFB3, TIMM23B, TLK2, TMEM181, TNK2, TNRC6C, TPPP3, TRAF1, TRIM16, TRIM2, TRIM39, TTC28, TVP23B, TVP23C, UBQLN4, UNC13D, USP35, VAMP7, XRCC4, ZBED1, ZBTB18, ZC3H11A, ZMYM5, ZNF101, ZNF148, ZNF18, ZNF217, ZNF236, ZNF28, ZNF322, ZNF446, ZNF480, ZNF513, ZNF517, ZNF558, ZNF565, ZNF587, ZNF653, ZNF710, ZNF777

Column: supp_gkv608_nar-00656-h-2015-File010.xlsx-ExpressedInAll_HPAonly-hgnc_symbol
Caption: SUPPLEMENTARY DATA
Genes (216): ABHD15, ADAMTS10, AKAP17A, ALKBH8, ALS2CL, AMMECR1L, AMT, ANK2, ANKRD36, ANKS3, AP4S1, APOBEC3G, ARHGAP35, ARHGEF10, ARHGEF12, ASMTL, BCL2L12, BCL6B, BRD10, C1orf115, CAMSAP2, CAPN3, CAPS, CARD16, CASP1, CCDC146, CCZ1, CCZ1B, CD99, CDC42EP3, CDK20, CEP15, CEP162, CEP57L1, CES4A, CHD1, CLBA1, CLEC2D, CLEC7A, CPT1B, CROCC, DCLRE1A, DDX11, DGCR6, DHRS4L2, DHRSX, DMPK, DNAAF2, DOCK6, DPY19L1, E2F6, EEF2KMT, EIF3C, EIF5AL1, EPN2, F8A1, FAM149B1, FAM156A, FBXO5, FKBP1C, FKTN, FRZB, FURIN, GDPD5, GLUD2, GPHRB, GPRASP2, GRK5, GSDMB, GTF2IRD2B, GTPBP6, H3-5, HAUS8, HBA1, HBA2, HEXIM1, HLA-DRB1, HMGB3, HMGN5, HNRNPA3, HSD17B7, HSF4, IGIP, IL11RA, ISG20, KALRN, KCTD15, KIFC2, KMT2D, KNTC1, KPTN, KRT10, LARGE1, LCAT, LPAR6, LRMDA, LRRC37B, LRRC45, MAN1C1, MAP1LC3B2, MAP3K7CL, MAST3, MCM8, MED13, MICA, MIX23, MOB2, MORC2, MSR1, MSTO1, MYL5, MYO15B, NBPF12, NBPF15, NCOA1, NFATC4, NFE2L3, NKRF, NOMO3, NOTCH2, NUDT1, NUP50, NUS1, PABPC1L, PABPC3, PDE5A, PGM5, PHC1, PITPNM2, PLEKHA4, PLEKHA7, PLEKHM1, POLR2J2, PPP1R26, PPP2R3B, PRC1, PRKX, PRXL2B, PYROXD1, QTGAL, RABL2A, RAD18, RAD51B, RAPGEF2, RASSF7, REC8, RFX7, RGPD5, RMDN2, RPL7, RPL7L1, SCARA3, SDSL, SERPINB8, SERPINB9, SH3BGR, SH3YL1, SIMC1, SKI, SLC22A23, SLC25A15, SLC25A45, SLC25A6, SLC35E2B, SMAD7, SMUG1, SPATA24, SPSB2, STK36, STK39, STS, SUZ12, TACC3, TCF20, TEDC1, TGFB3, TIMM23B, TLK2, TMEM181, TNK2, TNRC6C, TPPP3, TRAF1, TRIM16, TRIM2, TRIM39, TTC28, TVP23B, TVP23C, UBQLN4, UNC13D, USP27X, USP35, VAMP7, XRCC4, ZBED1, ZBTB18, ZC3H11A, ZMYM5, ZNF101, ZNF148, ZNF18, ZNF217, ZNF236, ZNF28, ZNF322, ZNF446, ZNF480, ZNF513, ZNF517, ZNF558, ZNF565, ZNF587, ZNF653, ZNF710, ZNF777

Column: supp_gkv608_nar-00656-h-2015-File010.xlsx-ExpressedAll_notmapped_inFANTOM-ensembl_gene_id
Caption: SUPPLEMENTARY DATA
Genes (98): AGAP4, AGAP6, ARL17B, BCLAF3, BIVM-ERCC5, BOLA2, BOLA2B, CDK3, CRYBG3, CSNK2A3, DDT, DDTL, DDX28, DNAJC9, DTX2, EFNB2, EGLN1, EIF2S3B, EIF3CL, FAHD2B, FAM156B, FAM193A, FGD5, GGT5, GIGYF1, GPHRA, GTF2H2, GTF2H2C, GTF2IRD2, HERC2, HGH1, KLHL15, LIMS3, LRRC37A2, LY6G5B, METTL2A, MRPL41, MST1, NAIP, NBPF20, NOA1, NOMO1, NPIPA1, NPIPA2, NPIPA3, NPIPA5, NPIPA7, NPIPA8, NPIPA9, NPIPB12, NPIPB13, NPIPB4, NPIPB5, NSF, PARG, PKD1, POMZP3, PPIP5K1, PPP2R2D, RAD54L2, RFLNB, RGPD6, RGPD8, RPS17, RRN3, SEC16A, SERF1A, SERF1B, SIPA1L2, SLC35E2B, SLX1A, SLX1B, SMG1, SMN1, SMN2, SNAPC4, SNX25, SULT1A3, SULT1A4, TAB3, TENT4A, THOC3, TIGD2, TSPAN33, UTP14C, XKR8, ZBED6, ZBTB41, ZCCHC14, ZNF286A, ZNF654, ZNG1A, ZNG1B, ZNG1C, ZNG1E, ZNG1F, ZRANB1, ZXDB

Column: supp_gkv608_nar-00656-h-2015-File010.xlsx-ExpressedAll_notmapped_inFANTOM-hgnc_symbol
Caption: SUPPLEMENTARY DATA
Genes (110): AGAP4, AGAP6, ARL17B, BCLAF3, BIVM-ERCC5, BOLA2, BOLA2B, CDK3, CRYBG3, CSNK2A3, DDT, DDTL, DDX28, DNAJC9, DTX2, DYNLL2, EFNB2, EGLN1, EIF3CL, F8A2, F8A3, FAHD2B, FAM156B, FAM193A, FGD5, GGT5, GIGYF1, GPHRA, GPHRB, GTF2H2, GTF2H2C, GTF2IRD2, HERC2, HGH1, KLHL15, LIMS3, LRRC37A2, LY6G5B, METTL2A, MRPL41, MST1, NAIP, NBPF10, NBPF11, NBPF14, NBPF15, NBPF20, NBPF8, NBPF9, NOA1, NOL12, NOMO1, NOMO2, NPIPA1, NPIPA2, NPIPA3, NPIPA5, NPIPA7, NPIPA8, NPIPB3, NPIPB4, NPIPB5, NSF, PARG, PKD1, POLR2J3, POMZP3, PPIP5K1, PPP2R2D, RAD54L2, RFLNB, RGPD6, RGPD8, RPS17, RRN3, SEC16A, SERF1A, SERF1B, SIPA1L2, SLC35E2B, SLX1A, SLX1B, SMG1, SMN1, SMN2, SNAPC4, SNX25, SRGAP2, SULT1A3, SULT1A4, TAB3, TENT4A, THOC3, TIGD2, TIMM23, TSPAN33, UTP14C, WASHC2A, XKR8, ZBED6, ZBTB41, ZCCHC14, ZNF286A, ZNF654, ZNG1A, ZNG1B, ZNG1E, ZNG1F, ZRANB1, ZXDB

Column: supp_gkv608_nar-00656-h-2015-File010.xlsx-FANTOM_expressedInAll_HPA_0-hgnc_symbol
Caption: SUPPLEMENTARY DATA
Genes (5): ATP5MF-PTCD1, H2AC16, H2AC21, H3C7, H4C6

Column: supp_gkv608_nar-00656-h-2015-File010.xlsx-HPA_expressedInAll_FANTOM_0-ensembl_gene_id
Caption: SUPPLEMENTARY DATA
Genes (16): AMMECR1L, CCZ1, CCZ1B, CHD1, EIF3C, EIF5AL1, EPN2, GPHRB, GTF2IRD2B, HBA2, HEXIM1, HSD17B7, LRMDA, TIMM23B, TLK2, ZNF517

Column: supp_gkv608_nar-00656-h-2015-File010.xlsx-HPA_expressedInAll_FANTOM_0-hgnc_symbol
Caption: SUPPLEMENTARY DATA
Genes (19): AMMECR1L, CCZ1, CCZ1B, CHD1, EIF3C, EIF5AL1, EPN2, F8A1, GPHRB, GTF2IRD2B, HBA2, HEXIM1, HSD17B7, LRMDA, MAP1LC3B2, TIMM23B, TLK2, USP27X, ZNF517

Column: supp_gkv608_nar-00656-h-2015-File011.xls-SharedTissueEnriched-ensembl_gene_id
Caption: SUPPLEMENTARY DATA
Genes (1654): A1BG, A2ML1, AARD, ABCA2, ABCB11, ABCB4, ABHD1, ACBD7, ACOT12, ACP3, ACR, ACRBP, ACRV1, ACSBG1, ACSBG2, ACTC1, ACTL6B, ACTL7A, ACTL8, ACTL9, ACTN2, ACTRT2, ACTRT3, ADAD1, ADAD2, ADAM12, ADAM18, ADAM2, ADAM20, ADAM21, ADAM29, ADAM30, ADAM32, ADAMTSL4, ADCY10, ADCY2, ADCYAP1R1, ADD2, ADGB, ADGRA1, ADGRB1, ADGRB2, ADGRB3, ADH1A, ADH4, ADH7, ADIG, ADIPOQ, ADPRHL1, AFM, AGBL5, AGER, AGFG2, AGT, AGXT, AHRR, AHSG, AK5, AKAP14, AKAP3, AKAP4, AKR1C4, AKR1D1, AKR1E2, ALAS2, ALB, ALLC, ALOX12, ALPI, ALPP, AMBP, AMDHD1, AMER2, AMER3, AMH, AMPH, ANG, ANGPTL3, ANGPTL6, ANK1, ANKRD1, ANKRD18B, ANKRD30B, ANKRD7, ANXA1, AOX1, AP3B2, APC2, APCDD1L, APCS, APLP1, APOA2, APOA4, APOA5, APOBEC1, APOBEC2, APOC1, APOC2, APOC4, APOF, APOH, AQP10, AQP12A, AQP12B, AQP2, AQP6, AQP9, ARG1, ARL13A, ARMC12, ARMH2, ARNT2, ARPP21, ARRDC5, ASB10, ASB11, ASB15, ASB17, ASCL1, ASGR1, ASGR2, ASIC1, ASIC4, ASTN1, ASZ1, ATCAY, ATF5, ATP13A5, ATP1B2, ATP2B3, ATP6V0D2, ATP6V1G2, ATP6V1G3, ATP8B3, AURKC, B3GAT1, B3GAT2, B4GALNT1, BAALC, BANF2, BBOX1, BCAN, BEND2, BEND6, BEST2, BMP8A, BNIPL, BOD1L2, BOLL, BPIFA2, BPIFA3, BRDT, BRINP1, BRSK1, BSN, BSND, BTG4, C10orf120, C10orf53, C10orf62, C10orf71, C11orf42, C11orf65, C11orf71, C11orf87, C15orf62, C16orf78, C16orf95, C16orf96, C18orf63, C19orf84, C1QL3, C1QTNF4, C1orf167, C1orf185, C1orf56, C20orf141, C20orf144, C20orf173, C22orf23, C22orf42, C2orf80, C3, C3orf22, C4BPA, C4BPB, C4orf17, C5, C5orf46, C5orf47, C5orf52, C5orf58, C6, C6orf58, C8A, C8B, C8G, C8orf74, C9, C9orf153, C9orf43, C9orf57, CA1, CA6, CABP1, CABS1, CABYR, CACNA1A, CACNA1E, CACNA2D2, CACNG2, CACNG7, CADM2, CAGE1, CALB1, CALCA, CALHM4, CALML3, CALML5, CALR3, CALY, CAMK2A, CAMKV, CAPN11, CAPN14, CAPN6, CAPZA3, CARNS1, CASKIN1, CASQ2, CATSPER1, CATSPER2, CATSPER3, CATSPERE, CATSPERG, CATSPERT, CATSPERZ, CBARP, CBLN2, CBY2, CCDC110, CCDC116, CCDC144A, CCDC157, CCDC169, CCDC169-SOHLH2, CCDC172, CCDC179, CCDC182, CCDC185, CCDC188, CCDC27, CCDC33, CCDC38, CCDC42, CCDC54, CCDC62, CCDC63, CCDC7, CCDC70, CCDC83, CCDC87, CCDC89, CCER1, CCHCR1, CCIN, CCKAR, CCL25, CCL28, CCNA1, CCNB3, CCT6B, CD5L, CDH16, CDH18, CDH22, CDH8, CDIN1, CDK5R1, CDK5R2, CDKN3, CELA2A, CELA2B, CELA3A, CELA3B, CELF3, CELF4, CELF5, CEND1, CEP295NL, CETN1, CFAP107, CFAP184, CFAP206, CFAP210, CFAP276, CFAP299, CFAP300, CFAP53, CFAP58, CFAP92, CFAP97D1, CFB, CFHR3, CFHR4, CFHR5, CGA, CGB5, CHCT1, CHN1, CHODL, CHRNB2, CHST4, CIB4, CIDEA, CIMAP1A, CIMAP1C, CIMAP1D, CIMIP2A, CIMIP2C, CIMIP4, CIMIP6, CITED1, CKM, CKMT2, CLCA2, CLCNKA, CLDN16, CLEC12B, CLEC1B, CLEC2L, CLPB, CLPS, CLPSL1, CLTRN, CLVS1, CLVS2, CMTM1, CMTM2, CMTM5, CMYA5, CNBD1, CNBD2, CNFN, CNKSR2, CNP, CNTD1, CNTN2, CNTNAP4, COCH, COIL, COLEC10, CORIN, CORT, COX6A2, COX6B2, COX7A1, COX7B2, COX8C, CP, CPA1, CPA2, CPA5, CPB1, CPB2, CPLX1, CPLX2, CPN1, CPN2, CPNE6, CPNE9, CPO, CPS1, CRABP2, CRCT1, CREG2, CRH, CRISP2, CRNN, CRP, CRYAA, CSH1, CSH2, CSHL1, CSN1S1, CSN3, CSRP3, CST1, CST2, CST4, CST5, CST8, CST9L, CSTA, CSTB, CT83, CTCFL, CTRB1, CTRB2, CTRC, CTRL, CUZD1, CXorf66, CYLC1, CYLC2, CYP19A1, CYP1A2, CYP2A6, CYP2A7, CYP2B6, CYP2C8, CYP2C9, CYP2E1, CYP3A43, CYP3A7, CYP46A1, CYP7A1, CYP8B1, CYS1, CYSRT1, DACH2, DAW1, DAZL, DBH, DCAF12L2, DCAF4L1, DCAF4L2, DCAF8L2, DCLK1, DCUN1D1, DDI1, DDN, DDX4, DDX53, DEFB119, DEFB123, DEFB132, DEUP1, DGKB, DHH, DHODH, DHRS7C, DIRAS2, DKK1, DKKL1, DLG4, DLGAP1, DLGAP3, DLK1, DLX3, DLX4, DMRT1, DMRTB1, DMRTC2, DNAAF19, DNAAF3, DNAAF8, DNAI1, DNAI2, DNAI3, DNAJB7, DNAJC5B, DNAJC5G, DNAJC6, DNASE2B, DNM1, DOT1L, DPEP3, DPF1, DRC10, DRC2, DRC5, DRC7, DRICH1, DRP2, DSCAM, DSG1, DSG3, DYDC1, DYNAP, DYNLRB2, DYNLT2, EBI3, ECEL1, ECM1, EFCAB6, EFR3B, EGFL6, EID3, ELAVL3, ELAVL4, ELF5, ELMOD1, ENC1, ENHO, ENO2, ENPP7, ENTHD1, EPGN, EPHX3, EPHX4, EPPIN, EPYC, EQTN, ERICH2, ERICH6, ERMN, ERVFRD-1, ERVV-2, ERVW-1, ESX1, EVPL, EXD1, F12, F13B, F2, F7, F9, FABP2, FABP3, FABP4, FABP6, FABP7, FAIM2, FAM131A, FAM131B, FAM170A, FAM181B, FAM186B, FAM187B, FAM194C, FAM217A, FAM221B, FAM228A, FAM229B, FAM24A, FAM25A, FAM47B, FAM81B, FANCD2OS, FANK1, FATE1, FBLL1, FBN2, FBXL13, FBXL16, FBXO24, FBXO39, FBXO40, FCN2, FETUB, FEZ1, FGA, FGB, FGF21, FGFBP1, FGG, FHOD3, FIMP1, FITM1, FITM2, FKBP6, FLG, FLT1, FMN2, FMO1, FMO3, FMR1NB, FNDC11, FNDC8, FNDC9, FOXE1, FOXG1, FOXN1, FOXO4, FREY1, FRMPD4, FSCB, FSCN3, FSD2, FSTL5, FTMT, FUT9, FXYD4, FXYD7, G6PC2, GABBR2, GABRA1, GABRA2, GABRA3, GABRA5, GABRB1, GABRB2, GABRD, GABRG1, GABRG2, GAD1, GAD2, GAL3ST2, GALNT9, GALNTL5, GAP43, GAPDHS, GARIN1A, GARIN1B, GARIN2, GARIN3, GARIN4, GARIN5A, GARIN5B, GARIN6, GBP6, GBP7, GC, GCG, GCKR, GCM1, GDAP1L1, GDF1, GDF5, GFAP, GGN, GH1, GH2, GJB2, GJB5, GK2, GKN2, GLIPR1L1, GLIPR1L2, GLRA3, GNAO1, GNG3, GNGT1, GOLGA6L2, GP2, GPC3, GPHA2, GPM6A, GPM6B, GPR135, GPR158, GPR162, GPR17, GPR37L1, GPR62, GPR75, GPRIN1, GRIA2, GRIA3, GRIA4, GRIK1, GRIK3, GRIN1, GRIN2A, GRIN3A, GRM3, GRM5, GSG1, GTF2A1L, GTSF1, GTSF1L, GUCA1A, GYG2, GYS2, H1-7, H2AC1, H2AP, H2BC1, HAL, HAMP, HAO1, HAPLN2, HCN1, HDGFL1, HEATR4, HEMGN, HEPACAM, HGFAC, HIPK4, HLA-G, HMGB4, HORMAD1, HORMAD2, HP, HPCA, HPCAL4, HPX, HRC, HRG, HRH3, HROB, HS3ST4, HSD17B1, HSD17B13, HSD17B3, HSD17B6, HSD3B1, HSF2BP, HSF5, HSPA1L, HSPB3, HSPB7, HTN1, HTN3, HTR2A, HTRA4, IAPP, IGF2, IGF2BP3, IGFALS, IGFL1, IHO1, IL13, IL13RA2, IL17D, IL1RAPL1, IL1RN, IL20RB, IL36A, INA, INCA1, INHBC, INHBE, INPP5F, INS, INSL3, INSL4, INSL6, IQCF1, IQCF2, IQCF3, IQCF5, IQCN, IRGC, ISG20L2, ISM2, ITGAD, ITGB1BP2, ITIH1, ITIH2, ITIH3, ITIH4, IVL, IYD, IZUMO2, IZUMO3, IZUMO4, JAKMIP2, JHY, JPH3, KASH5, KCNA1, KCNA2, KCNA6, KCNC1, KCNC2, KCNF1, KCNH1, KCNH3, KCNJ1, KCNJ13, KCNJ9, KCNK16, KCNQ3, KCNS2, KCNU1, KCNV1, KCTD19, KDM4D, KIF1A, KIF24, KIF2B, KIF3C, KIF5A, KIRREL2, KIRREL3, KISS1, KLF17, KLHDC8A, KLHL10, KLHL31, KLHL32, KLK13, KLK2, KLK3, KLK4, KLK7, KLK8, KLKB1, KNG1, KPRP, KRT13, KRT15, KRT16, KRT31, KRT4, KRT5, KRT6A, KRT6B, KRT6C, KRT72, KRT78, KRTAP3-2, LACRT, LAMP3, LBP, LCA5L, LCAT, LDB3, LDHAL6A, LDHAL6B, LDHC, LEAP2, LECT2, LELP1, LEMD1, LGALS12, LGALS13, LGALS14, LGI1, LHFPL4, LHX2, LINGO1, LIPC, LIPE, LMOD2, LMOD3, LMTK3, LMX1B, LPO, LRFN2, LRG1, LRRC10, LRRC14B, LRRC27, LRRC39, LRRC4C, LRRC52, LRRC7, LRRC74A, LRRIQ3, LRRTM2, LRRTM4, LRTM2, LRWD1, LSMEM2, LTF, LUZP2, LUZP4, LY6D, LY6H, LYLDT1, LYPD2, LYPD3, LYZL1, LYZL2, LYZL4, MAB21L3, MAB21L4, MAEL, MAGEA10, MAGEA8, MAGEB1, MAGEB2, MAGEB4, MAGEC1, MAGEC2, MAGEE1, MAJIN, MAK, MAL, MAP1A, MAP2, MAP6D1, MAPK8IP2, MAPT, MARCHF10, MARCHF11, MASP2, MAST1, MAT1A, MBL2, MBP, MCCD1, MCHR2, MCMDC2, MDH1B, MEIG1, MEIOB, MEIOC, MELTF, MEP1B, MEST, MGAT4D, MGAT5B, MIOX, MLC1, MLIP, MOBP, MOG, MOGAT1, MORC1, MPPED1, MRAP, MROH2B, MROH7, MS4A10, MS4A15, MS4A5, MS4A8, MSH4, MT3, MTCL3, MTMR7, MTUS2, MUC12, MUC21, MUC7, MUCL1, MUCL3, MYBPC3, MYCBPAP, MYH6, MYH7, MYH7B, MYL2, MYL3, MYL4, MYL7, MYLK3, MYO18B, MYOM1, MYOM2, MYOZ2, MYPN, MYRFL, MYT1L, MYZAP, NALF1, NAP1L2, NAPB, NAPSA, NAT8, NCAN, NCCRP1, NCDN, NECAB1, NEFM, NEK10, NEK2, NETO1, NEUROD2, NEUROD6, NKAIN2, NKAPL, NKX3-1, NKX6-2, NLRP6, NMRK2, NNMT, NOTUM, NOX1, NOX4, NOXRED1, NPFFR2, NPHS2, NPPA, NPPB, NPTX1, NPTXR, NR0B1, NR1I3, NR2E1, NRAP, NRCAM, NRGN, NRSN1, NRXN1, NSG2, NSUN4, NT5C1B, NT5C1B-RDH14, NTM, NTS, NTSR2, NUP155, NUP210L, NUPR2, NUTM1, NXPH1, OAZ3, OBSCN, ODAD2, ODAM, ODAPH, ODF1, ODF2, ODF4, OIT3, OLFM1, OLFM3, OLIG1, OLIG2, OOEP, OOSP2, OPALIN, OPCML, OPN5, OPRPN, OR51E2, ORM1, OTOS, PACSIN1, PADI1, PAGE1, PAGE2, PAGE2B, PAGE4, PAGE5, PAPOLB, PAPPA, PAPPA2, PAQR6, PASD1, PAX2, PBK, PCDH8, PCDH9, PCDHGC4, PCDHGC5, PCP2, PCSK4, PDCL2, PDE4DIP, PDHA2, PDIA2, PDILT, PDZD4, PDZD9, PERM1, PERP, PEX5L, PFN4, PGAM2, PGK2, PGLYRP2, PGM2L1, PGR, PHACTR3, PHF7, PHKG2, PHLDA2, PHOSPHO1, PHYHIP, PI3, PIH1D2, PIP, PIWIL1, PJVK, PKD2L2, PKP1, PLA2G1B, PLAAT1, PLAC1, PLAC8L1, PLCZ1, PLEKHN1, PLIN1, PLN, PLP1, PLPPR4, PM20D1, PMFBP1, PMP2, PNLDC1, PNLIP, PNLIPRP1, PNMA2, PNMA8B, PNPLA2, PNPLA3, POM121L12, POM121L2, PON1, PON3, POPDC2, POU3F2, POU5F2, PP2D1, PPFIA2, PPL, PPP1R3A, PPP1R42, PPP2R2B, PPP3R2, PPY, PRAME, PRG2, PRH1, PRH2, PRKACG, PRKAR1B, PRKCG, PRM1, PRM2, PRM3, PRMT8, PRND, PROC, PROCA1, PRPS1L1, PRR18, PRR19, PRR22, PRR27, PRR30, PRR36, PRR4, PRSS1, PRSS27, PRSS3, PRSS37, PRSS54, PRSS55, PRSS58, PRX, PSAPL1, PSD2, PSG1, PSG11, PSG2, PSG3, PSG4, PSG5, PSG6, PSG8, PSG9, PSMA8, PTF1A, PTGES3L, PTH1R, PTPN5, PTPRN, PTPRT, PTPRZ1, PXDNL, RAB3A, RAB6B, RAD51AP2, RAD9B, RAET1E, RAET1L, RAG2, RASA1, RASL10A, RBAK, RBM44, RBM46, RBMXL2, RBP2, RBP4, RBPJL, RD3L, REC114, REDIC1, REEP2, REG1A, REXO5, RGR, RGS20, RGS4, RGS7, RGSL1, RHCG, RHOV, RHOXF1, RIBC2, RIMS1, RIMS3, RIPPLY2, RIT2, RLN1, RNASE11, RNASE7, RNF113B, RNF133, RNF148, RNF151, RNF17, RNF175, RNF222, RNF32, ROPN1L, ROS1, RPGRIP1, RPH3A, RPL10L, RPL39L, RPL3L, RSPH6A, RTKN2, RTL9, RTN1, RTP3, RTP5, RUNDC3A, RYR2, S100A14, S100A16, S100A2, S100A7, S100A8, SAA4, SACK1A, SACK1C, SAXO1, SAXO4, SAXO5, SBK2, SBSN, SCAND3, SCG3, SCGB1A1, SCGB3A2, SCN1A, SCN2A, SCN3B, SCN4A, SCN5A, SCN8A, SCP2D1, SCUBE3, SDR9C7, SDS, SEC14L5, SEPTIN12, SEPTIN14, SEPTIN3, SEPTIN4, SERPINA1, SERPINA10, SERPINA11, SERPINA3, SERPINA6, SERPINA7, SERPINB13, SERPINB3, SERPINB5, SERPINC1, SERPIND1, SERPINF2, SERPINI1, SERPINI2, SEZ6, SEZ6L, SFN, SFTA2, SFTPA1, SFTPA2, SFTPB, SFTPC, SFTPD, SH3GL2, SHANK1, SHC3, SHCBP1L, SHISA7, SHOC1, SI, SIGLEC6, SIGLECL1, SIRPD, SLC10A1, SLC12A1, SLC12A3, SLC12A5, SLC13A3, SLC13A4, SLC17A1, SLC17A2, SLC17A3, SLC17A6, SLC17A7, SLC1A2, SLC22A1, SLC22A10, SLC22A12, SLC22A13, SLC22A16, SLC22A2, SLC22A6, SLC22A8, SLC22A9, SLC25A31, SLC25A4, SLC25A41, SLC25A47, SLC25A52, SLC26A4, SLC26A7, SLC26A8, SLC26A9, SLC27A5, SLC2A1, SLC30A8, SLC31A2, SLC32A1, SLC34A1, SLC34A2, SLC35F1, SLC36A2, SLC38A4, SLC39A12, SLC45A3, SLC47A2, SLC4A10, SLC4A9, SLC5A10, SLC5A2, SLC5A4, SLC5A5, SLC5A9, SLC6A13, SLC6A15, SLC6A16, SLC6A17, SLC6A7, SLC7A14, SLC8A2, SLC8A3, SLC9B1, SLC9C1, SLC9C2, SLCO1B1, SLCO1B3, SLCO1C1, SLCO6A1, SLFNL1, SLIT1, SLITRK1, SLURP1, SMC1B, SMCO1, SMCP, SMIM17, SMIM34, SMIM43, SMKR1, SMPX, SMR3A, SMR3B, SMYD1, SNAP25, SNAP91, SNCA, SNCB, SOAT2, SOFU1, SOHLH1, SOHLH2, SORCS3, SOX30, SP6, SPA17, SPACA1, SPACA3, SPACA4, SPACA7, SPACDR, SPAG6, SPAG8, SPAM1, SPANXC, SPANXN3, SPANXN4, SPATA12, SPATA16, SPATA17, SPATA19, SPATA22, SPATA24, SPATA3, SPATA31E1, SPATA31F1, SPATA31G1, SPATA32, SPATA33, SPATA4, SPATA46, SPATA6, SPATA9, SPATC1, SPATS1, SPDYA, SPEM1, SPEM2, SPIC, SPINK1, SPINK2, SPINK5, SPINK7, SPMAP2, SPMIP10, SPMIP11, SPMIP2, SPMIP3, SPMIP4, SPMIP5, SPMIP9, SPO11, SPP2, SPPL2C, SPRR1A, SPRR1B, SPRR2A, SPRR2D, SPRR2E, SPRR3, SPTBN4, SPZ1, SRL, SRRM4, SRRM5, SSMEM1, ST18, STARD6, STATH, STK31, STMN2, STMN4, STPG3, STPG4, STX1A, STX1B, STXBP1, STYXL2, SULT2B1, SULT4A1, SUN3, SUN5, SV2A, SV2B, SVOP, SYCE1, SYCE2, SYCE3, SYCN, SYCP1, SYCP2, SYCP3, SYN1, SYNGR3, SYNGR4, SYNPO2L, SYNPR, SYP, SYT1, SYT11, SYT3, SYT4, SYT5, TAC3, TAF7L, TAFA1, TAGLN3, TAT, TBATA, TBC1D21, TBL2, TBR1, TBX22, TCAP, TCP10L, TCP11, TDO2, TDRD1, TDRD10, TDRD12, TDRD5, TDRD6, TECRL, TEKT3, TEKT5, TEKTIP1, TEKTL1, TERB1, TERB2, TESMIN, TEX101, TEX12, TEX14, TEX19, TEX26, TEX29, TEX35, TEX36, TEX38, TEX44, TEX46, TEX47, TEX51, TEX55, TF, TFF2, TFPI2, TFR2, TG, TGM1, TGM3, TGM4, TIMP4, TKTL1, TKTL2, TM4SF20, TMCO2, TMCO5A, TMED6, TMEM132C, TMEM132D, TMEM145, TMEM151A, TMEM151B, TMEM174, TMEM179, TMEM182, TMEM202, TMEM210, TMEM225, TMEM235, TMEM239, TMEM270, TMEM31, TMEM52B, TMEM59L, TMEM72, TMEM89, TMOD2, TMPRSS11A, TMPRSS11B, TMPRSS11D, TMPRSS11E, TMPRSS11F, TMPRSS12, TMPRSS6, TNMD, TNNC1, TNNI3, TNNT2, TNP1, TNP2, TNR, TOMM20L, TP53AIP1, TPD52L3, TPO, TPPP, TPPP2, TPST2, TRARG1, TRDN, TRH, TRIM29, TRIM36, TRIM42, TRIM54, TRIM63, TRIM9, TSACC, TSBP1, TSHR, TSKS, TSNAXIP1, TSPAN16, TSPYL6, TSSK1B, TSSK2, TSSK3, TSSK4, TSSK6, TTBK1, TTC16, TTC21A, TTC23L, TTC29, TTC36, TTC9B, TTLL10, TTLL13, TTLL2, TTLL5, TTN, TTPA, TTR, TUBA3C, TUBA3D, TUBA3E, TUBB2B, TULP2, TXLNB, TXNDC2, TXNDC8, UBE2U, UBL4B, UBQLN3, UBQLNL, UCHL1, UGT1A4, UGT1A7, UGT2B10, UGT2B4, UMOD, UNC45B, UNC5A, UROC1, USP44, USP50, VGLL1, VSNL1, VSTM2B, VWA3B, VXN, WBP2NL, WDR62, WDR64, WDR87, WDR88, WDR93, WFDC3, WFIKKN2, XAGE2, XAGE3, XIRP1, YBX2, ZBED2, ZBTB32, ZC2HC1B, ZC2HC1C, ZC3H11D, ZCCHC13, ZCWPW1, ZDHHC19, ZDHHC22, ZFAND4, ZG16B, ZMYND10, ZMYND12, ZNF365, ZNF560, ZNF683, ZNRF4, ZPBP, ZPBP2, ZSWIM2
